Paper: PMC10776405
Source: Rummagene, which extracts columns of genes from supplementary tables. Genes are given as human symbols even where the study used another organism, and not in the table's order.

Column: 41592_2023_2103_MOESM3_ESM.xlsx-Supplementary_Table_6-Unnamed_1
Caption: either the number of fragments that overlap with an ROI (fragment-based counting; for example, Signac**1**)  Supplementary Tables 1–6
Genes (444): ABI3, ACP5, ACTR2, ACTR6, ADAM17, ADPRM, ADSS2, AFAP1, AGMAT, AGPAT5, AHCTF1, AKAP11, AKAP7, ALDH3A2, ALKBH7, AMDHD2, ANO9, ANXA2, APOBEC3A, ARL3, ARPC2, ASGR2, ASPHD2, ASPSCR1, ATF4, ATP1B3, ATXN1, BACH2, BAIAP3, BECN1, BLVRB, BNIP3, BORCS5, BRWD1, BTBD7, BTN3A3, C17orf100, C1RL, C1orf122, C1orf162, CACNB3, CAMK2G, CAPG, CARMIL1, CASP8, CASP8AP2, CBX4, CCDC134, CCDC152, CCDC61, CCL3, CCL4, CCT3, CD151, CD247, CD300LB, CD38, CD3E, CD53, CD84, CDC16, CDK12, CENPH, CEP20, CEP95, CERK, CES4A, CFD, CFL2, CIITA, CIMAP2, CLCN4, CLEC12A, CLPX, CMAS, CMTM7, CNDP2, CNNM2, CNOT6L, CNR2, COL9A2, COMMD8, COTL1, CPNE3, CREBRF, CREG1, CSNK1A1, CSNK1G2, CSTA, CTC1, CTDP1, CTSB, CTSC, CTSD, CYB5R1, CYB5R3, CYP2U1, CYRIA, CYTH4, DCK, DCTD, DDX39A, DENND2A, DHTKD1, DMPK, DNAI2, DNAJC5, DOCK7, DOCK8, DTX3, E2F7, ECHDC2, EFCAB13, ELMO3, EOMES, EPC1, EPG5, EPHB4, ERLEC1, ERN1, ETFDH, EXTL2, FADS1, FAM3C, FAS, FBXW9, FCER2, FECH, FGF9, FHAD1, FLOT1, FOXP1, FUT7, FUT8, GALM, GAPDH, GAPT, GART, GATA2, GATA3, GCAT, GGPS1, GHITM, GIMAP2, GIMAP7, GLE1, GLG1, GNG7, GPR132, GRK5, GSTM3, GSTP1, GTPBP3, GUSB, H2BC11, H3C12, HHEX, HIF1AN, HLA-A, HLA-DQB1, HLA-DRB1, HMG20B, HOOK2, IFNLR1, IFT52, IGLL1, IL15RA, IL1R1, IL27RA, INF2, ISCU, ISG20L2, ITPK1, JUNB, KBTBD7, KCNG2, KDM2A, KDM2B, KIZ, KLF9, KLHL36, KLHL5, KMO, KREMEN1, KYNU, LCLAT1, LDB1, LGALS9, LGMN, LILRA1, LILRA2, LILRA6, LIMK1, LMTK1, LMTK3, LRGUK, LRRC8C, LY6E, LY75, LYRM1, MAML1, MAST3, MAT2A, MCOLN2, MEGF6, MERTK, MEX3C, MGAT3, MGST3, MITD1, MLC1, MMP28, MOB3A, MORF4L2, MRPS31, MRPS35, MS4A1, MS4A6A, MSN, MT2A, MTA1, MTHFD1, MTHFD1L, MTHFS, MTO1, MUC20, MVB12B, MYADM, MYBBP1A, MYL6, MYO1F, N4BP2, N4BP3, NBPF11, NCF4, NEDD4L, NET1, NIPAL2, NOC3L, NOP58, NPAT, NSUN6, NUDT19, NUMA1, OAS1, OGFRL1, OGT, ORAI2, P2RX5, P2RY14, PAIP2B, PAM, PAQR4, PARK7, PARP15, PARP8, PCM1, PCMTD1, PCYOX1, PDCD5, PDS5A, PEDS1, PFKP, PIK3IP1, PKIA, PKMYT1, PLA2G4A, PLA2G6, PLCXD1, PLD4, PLEKHA2, PLEKHB2, PLRG1, PLSCR1, PLXNA4, PLXND1, PMP22, PNP, POC1B, PPAN, PPIL4, PPM1F, PPP1R13L, PPT1, PRKCQ, PRPSAP1, PRTN3, PSMD9, PTGR2, PTP4A2, PTPN22, PTPN7, PTS, PXYLP1, QSOX2, RAB32, RAB40C, RABAC1, RAD18, RALBP1, RASA2, RASA3, RBBP5, RBL2, RBM17, RBP7, RBPMS2, RDX, RELT, RFTN1, RGP1, RGS12, RGS18, RGS19, RHOG, RNASE6, RNF166, RPLP0, RPN1, RPS19BP1, RPS6KA4, RSL24D1, RUNDC1, S100A6, SACK1D, SART3, SBF2, SCML4, SCRN2, SDR39U1, SEC13, SEC23B, SELPLG, SERPINB1, SETD9, SF3B4, SGPP1, SGSM1, SH3PXD2A, SH3RF3, SIDT2, SIPA1, SIRPB1, SIRPG, SIT1, SLAMF6, SLC15A3, SLC15A4, SLC17A5, SLC17A9, SLC27A1, SLC2A5, SLC2A6, SLC43A3, SLC44A2, SLC6A16, SLC7A5, SMAD1, SMG9, SNAPC5, SNX22, SORBS3, SOS2, SPHK1, SPNS2, SPOPL, SPSB1, SRR, SRSF3, SRSF4, SRSF8, SSH3, STAT3, STAT5A, STEAP4, STK38, STPG1, STYXL1, SYCE2, SYNGR1, SYNRG, TAL1, TBP, TCF7, TCIRG1, TDP1, TDRD9, THG1L, TIFA, TMEM156, TMEM184B, TMEM242, TMEM33, TMUB1, TNFRSF14, TNFRSF25, TOP1MT, TOP3B, TOR3A, TOX, TP53I3, TRAF5, TRAM2, TRIAP1, TRIM14, TRIM4, TRMT1L, TSPYL4, TTLL11, TUBG2, TYMP, UBE2G1, UBE2H, UBE2Z, UBXN10, UMODL1, UPP1, USP47, VMAC, VPS37B, VTA1, WDR37, WHRN, WIPF1, WIPI1, XYLB, YBX1, YME1L1, YWHAH, ZBTB7A, ZBTB9, ZDHHC2, ZDHHC23, ZNF253, ZNF283, ZNF335, ZNF365, ZNF430, ZNF506, ZNF585B, ZNF700, ZNF710, ZNF74, ZXDC
